Paper: PMC10978891
Gene lists read by software from the paper's tables and supplementary files (Rummagene). Names were converted to human gene symbols, whatever the organism studied; row order is not kept.

Column: 41423_2024_Article_1145.nxml-Table_3-Receptor
Genes (5): CXCR1 CCR5 CXCR2 CCR7 CXCR4
